Paper: PMC11731883 (part 2 of 3)
Source: Rummagene, which extracts columns of genes from supplementary tables. Genes are given as human symbols even where the study used another organism, and not in the table's order.

Column: mmc3.xlsx-Mus_Neurons-Unnamed_10
Genes (1927): A2M AACS AARS2 AASS ABAT ABCA2 ABCA6 ABCB9 ABCD3 ABCD4 ABCF1 ABHD11 ABHD14B ABHD6 ABLIM1 ABR ACAA2 ACACA ACADM ACADS ACAT1 ACAT2 ACHE ACLY ACO2 ACOT1 ACOT11 ACOT2 ACOT7 ACOX1 ACSBG1 ACSL3 ACSL6 ACSS2 ACTA2 ACTB ACTG1 ACTN2 ACTN4 ACTR10 ACTR1A ACTR1B ACTR3B ADAM11 ADAM12 ADAM19 ADAM23 ADAMTS15 ADAMTS3 ADAMTS7 ADAMTS8 ADAMTSL2 ADAMTSL4 ADARB1 ADCY1 ADCY5 ADCYAP1 ADCYAP1R1 ADD1 ADD2 ADD3 ADGRA1 ADGRD1 ADGRL1 ADIPOR2 ADORA1 AGAP2 AGFG2 AGGF1 AGK AGO1 AGPAT3 AHCYL1 AHCYL2 AHSA1 AIFM1 AIFM3 AJAP1 AK1 AK3 AK4 AK9 AKAP5 AKIRIN1 AKR1B10 AKR1B15 ALDH1A1 ALDH1A3 ALDH1B1 ALDH1L1 ALDH3B1 ALDH3B2 ALDH5A1 ALDOC ALS2 AMPH ANGPTL2 ANKRD29 ANKRD33B ANKRD34A ANKRD6 ANKRD9 ANKS1B ANO8 ANP32A ANP32E ANXA6 AOX1 AP1M1 AP1S1 AP2A1 AP2B1 AP2S1 AP3M2 APBA1 APBA2 APC2 APLN APOD AQP4 ARC ARF3 ARF5 ARHGAP10 ARHGAP19 ARHGAP25 ARHGAP26 ARHGAP31 ARHGAP6 ARHGDIB ARHGEF19 ARHGEF26 ARHGEF3 ARHGEF4 ARHGEF7 ARID3B ARL2BP ARL6IP5 ARMC3 ARMC6 ARMC9 ARMCX5-GPRASP2 ARPC1A ARPC3 ARPC4 ARPC5 ARPIN ARPIN-AP3S2 ARPP21 ARSI ASAP3 ASCL1 ASIC2 ASPH ASPM ASPNAT ASRGL1 ATL1 ATP10D ATP13A2 ATP1A1 ATP1A2 ATP1B1 ATP1B2 ATP1B3 ATP2B2 ATP2C1 ATP6V0C ATP6V0E2 ATP6V1A ATP6V1B2 ATP6V1D ATP6V1E1 ATP6V1G2 ATP7B ATP8A2 ATP9B ATRNL1 ATXN10 ATXN7L3B AURKB B3GALT5 B3GAT1 B3GAT2 B4GALT5 B4GAT1 BACE1 BACE2 BAIAP2 BAIAP3 BBS12 BBS9 BCAN BCKDK BCL7A BDH1 BDNF BEGAIN BEX1 BICC1 BIRC5 BLOC1S1 BMP1 BMP3 BMP7 BMPER BMPR1B BOP1 BPGM BRI3BP BRINP1 BRSK2 BTBD17 BTBD2 BTBD3 BTD BTRC BUB1 BUB1B-PAK6 C10orf143 C11orf87 C12orf43 C12orf75 C14orf132 C16orf90 C1QB C1QC C1QL3 C1QTNF6 C1orf21 C1orf216 C1orf226 C1orf35 C2orf72 C3orf70 C4orf54 C5 CA10 CA12 CA2 CABP7 CACNA1G CACNG5 CADM1 CADM4 CADPS CADPS2 CALB1 CALB2 CALM1 CALM2 CALM3 CALML4 CALN1 CAMK1G CAMK2A CAMK2B CAMK2G CAMK2N1 CAMKK2 CAMKV CAMTA2 CAP1 CAP2 CAPN3 CAPNS1 CAPSL CARMIL3 CASQ2 CBLN2 CBLN4 CBR1 CBX6 CCDC13 CCDC184 CCDC190 CCDC28B CCDC3 CCDC32 CCDC74A CCDC74B CCDC80 CCDC87 CCDC88C CCKBR CCNA2 CCNB1 CCNB2 CCND1 CCND2 CCND3 CCNJL CCSAP CCT6A CD38 CD81 CD9 CDC20 CDC25B CDC42EP4 CDC42SE2 CDCA3 CDCA8 CDH13 CDH15 CDH2 CDH20 CDH22 CDH26 CDH4 CDH9 CDIP1 CDK1 CDK5 CDK5R1 CDK5R2 CDKL4 CDKN2C CDS1 CDS2 CELA1 CELF5 CELSR1 CEND1 CEP19 CETN2 CFAP100 CFAP184 CFAP61 CHCHD2 CHD3 CHD5 CHGA CHGB CHN1 CHP1 CHPF2 CHRNA4 CHRNB2 CHST1 CHST10 CHST11 CHST15 CHST2 CIDEA CIMIP5 CINP CIRBP CISD1 CIT CKB CLCN4 CLDN10 CLIP2 CLMN CLN3 CLSPN CLSTN1 CLSTN3 CLU CLVS2 CLYBL CMAS CMBL CMPK2 CMTM4 CMTM5 CNIH2 CNIH3 CNMD CNN1 CNN2 CNN3 CNP CNTN3 CNTNAP2 CNTNAP4 COL22A1 COL25A1 COL26A1 COL8A2 COL9A1 COL9A3 COLEC12 COLGALT2 COPG2 COQ7 CORO1A CORO1C CORO2A COX5A COX6B1 COX6B2 COX7A2 CPLX1 CPLX2 CPNE2 CPNE6 CPNE7 CPNE8 CPPED1 CPQ CPSF2 CPT1A CRACR2B CRAT CRIP2 CRMP1 CRTAC1 CRYAB CRYGS CRYL1 CSDC2 CSPG4 CSPG5 CSRNP1 CTF1 CTNNA2 CTNNA3 CTNNAL1 CTNNB1 CTNNBIP1 CTPS2 CTSA CTSB CTTN CX3CL1 CXCL14 CXXC5 CYB5B CYB5R3 CYBB CYFIP1 CYGB CYP26A1 CYP2J2 CYP39A1 CYP4F11 CYP4F12 CYP4F2 CYP4F8 CYP51A1 CYP7B1 CYTH3 CYTH4 DAAM2 DACT2 DACT3 DAG1 DBH DBI DBN1 DBNDD2 DBX2 DCAF12L1 DCAF12L2 DCAF7 DCAKD DCLK1 DCTN5 DDAH1 DDAH2 DDC DDR1 DDX11 DDX47 DEAF1 DECR1 DEF8 DEPDC5 DERA DEXI DFFA DGKD DGKZ DHCR24 DHCR7 DHPS DHX9 DICER1 DIO2 DIRAS1 DIRAS2 DISC1 DISP3 DKK3 DLAT DLG3 DLG4 DLGAP1 DLGAP2 DLGAP3 DLK2 DLST DLX1 DMAC1 DMP1 DMRTB1 DNAAF3 DNAH11 DNAH9 DNAJB5 DNAJC18 DNAJC27 DNAJC5 DNAJC6 DNAL1 DNM1 DOCK1 DOCK9 DOK7 DPF3 DPP6 DPY19L1 DPY19L3 DPYSL2 DRC9 DRD1 DSCAM DSTN DTD1 DTL DTNB DUSP19 DUSP3 DUSP6 DUSP7 DYNC1I1 DYNLL1 DYNLL2 DYRK3 E2F3 E2F8 ECH1 EDNRA EEF1AKMT1 EFHD2 EFNB3 EFTUD2 EGLN1 EGLN3 EGR3 EGR4 EHD2 EHD3 EID1 EIF4E3 ELAVL3 ELFN1 ELMO1 ELMO2 ELMOD1 ELOVL5 ELP2 EMC10 EMC8 EME2 EML1 ENDOD1 ENO1 ENO4 ENPP5 ENTPD1 EPAS1 EPB41L1 EPB41L3 EPHA4 EPHA6 EPHA7 EPHX2 EPN2 ERC1 ERC2 ERICH3 ERMP1 ESPL1 ETFDH ETNPPL ETV1 ETV4 EVA1A EVC EWSR1 EXOC3 EXT1 EXTL3 EZR F3 FAAH FABP3 FABP5 FABP7 FADS2 FAM107A FAM131A FAM149A FAM171A1 FAM181A FAM181B FAM184B FAM185A FAM20B FAM234B FAM3C FAM81A FANCD2 FANCI FAR2 FASN FBXL2 FBXO21 FBXO44 FBXW7 FDFT1 FDPS FECH FEM1A FEZ1 FGF1 FGF13 FGFR1 FGFR2 FGFR3 FGFRL1 FGL2 FH FHIT FHL2 FIGNL1 FILIP1 FKBP1A FKBP1C FKBP5 FLOT2 FMNL1 FMO1 FN3KRP FNDC5 FNDC9 FOS FOSB FOXM1 FRAS1 FREM1 FREM2 FRMPD1 FSCN1 FSTL1 FSTL4 FUS FXYD7 FZD2 G3BP2 GABARAPL2 GABBR2 GABRA5 GABRD GAD1 GAL3ST3 GALNT10 GALNT11 GALNT16 GALNT17 GALNT18 GALNT9 GALNTL6 GAP43 GAREM2 GARNL3 GAS2L2 GAS2L3 GAS6 GAS7 GBP4 GBP7 GDA GDF10 GDF11 GDI1 GDPD2 GDPGP1 GFAP GFM1 GFOD1 GFPT2 GFRA1 GGACT GGT7 GGTA1 GJA3 GJA5 GJD2 GLB1L GLDC GLRX GLS GLUD1 GLUD2 GLUL GLYR1 GM2A GMEB1 GMPR GNA14 GNAI1 GNAO1 GNAZ GNB5 GNG11 GNG2 GNG3 GNG4 GNG7 GNL3L GNPAT GNPTAB GOLGA7B GOLM1 GOT2 GPAM GPATCH11 GPD1 GPD1L GPD2 GPI GPR12 GPR26 GPR3 GPR37L1 GPR55 GPR6 GPR83 GPR88 GPRASP1 GPRASP2 GPRC5B GPX1 GPX8 GRAMD4 GRB14 GRIA1 GRID1 GRIK5 GRIN1 GRIN3A GRK3 GRK5 GRM3 GRP GSAP GSN GSPT2 GSR GSTM1 GSTM2 GSTM5 GSTT1 GTF2H5 GTF2I GUCY1A1 GUCY1B1 GUSB H3-3A H3-3B HACD3 HADHB HAGHL HAPLN1 HBQ1 HDAC1 HDAC3 HDAC5 HDAC9 HEATR3 HEPH HERC3 HGSNAT HIF3A HIGD1A HIP1 HIP1R HIPK4 HIVEP1 HIVEP2 HIVEP3 HK1 HLA-B HLA-C HLA-E HLA-F HLA-G HMGB3 HMGCR HMGCS1 HMGXB4 HNRNPA2B1 HNRNPH2 HNRNPL HNRNPR HOMER1 HOMER2 HOMEZ HOPX HPCA HPCAL4 HRH3 HS2ST1 HS3ST1 HS3ST2 HSD11B1 HSD17B11 HSD17B12 HSD17B4 HSD17B7 HSDL2 HSPA12A HSPA4 HSPA8 HSPB1 HSPH1 HTATIP2 HTR1B HTR7 IBSP ICAM5 ID2 ID3 ID4 IDH1 IDH3A IDH3B IDI1 IDNK IER5 IER5L IFIT3 IGFBP5 IGFBPL1 IGSF11 IGSF3 IGSF8 IL18 IL33 IL34 ILDR2 IMPA1 IMPA2 INF2 INPP5D INPPL1 INSIG1 IQGAP2 IQGAP3 IRGM ISCA1 ISLR ISM1 ITGA11 ITGA6 ITGA8 ITGB5 ITIH5 ITPKB ITPR1 IZUMO4 JARID2 JPH4 KALRN KANK4 KBTBD11 KCNA1 KCNA4 KCNAB1 KCNAB2 KCNB1 KCND3 KCNF1 KCNG1 KCNG2 KCNH1 KCNH3 KCNIP2 KCNIP3 KCNJ10 KCNJ11 KCNJ4 KCNJ9 KCNK9 KCNMB4 KCNN2 KCNN3 KCNQ2 KCNS2 KCNT1 KCNV1 KCTD10 KCTD17 KCTD8 KDR KGD4 KHDRBS1 KHDRBS3 KIAA0040 KIAA0232 KIAA0513 KIAA0930 KIAA1217 KIAA1671 KIAA1755 KIAA2012 KIF1A KIF20A KIF22 KIF2C KIF3C KIF4A KIF4B KIFC2 KIFC3 KIT KLC1 KLC3 KLF13 KLHDC8B KLHL2 KLHL5 KNSTRN KPTN L3HYPDH L3MBTL3 LACTB LAMB3 LAMP5 LANCL2 LARGE1 LCAT LDHA LDHB LDLR LDLRAD4 LEMD1 LEPROT LFNG LGALS3BP LGALS9 LGALS9B LGALS9C LGI4 LGR6 LIG1 LIMA1 LIMD2 LINGO1 LINGO2 LINGO3 LIPG LIX1L LLGL1 LMCD1 LMNB1 LMO7 LMOD1 LMTK1 LMTK2 LNX1 LPO LRFN1 LRFN5 LRIG1 LRP4 LRP8 LRRC10B LRRC32 LRRC4 LRRC4B LRRN2 LRRN3 LRRTM3 LRTM2 LSM11 LURAP1 LXN LY6E LYN LYNX1 LYNX1-SLURP2 LYPLA2 LYRM9 LYVE1 MAFB MAGEE1 MAGI1 MAL MAMDC2 MAML3 MAMLD1 MAN1A1 MANEAL MAP2K4 MAPK1 MAPK10 MAPK11 MAPK14 MAPK3 MAPK8IP2 MAPK9 MAPKBP1 MAPRE1 MAPRE2 MAPRE3 MARCKSL1 MATK MB MBLAC2 MBOAT2 MCAM MCHR1 MCM10 MCM3 MCM5 MCM6 MCRS1 MCTS2 MCUB MDGA1 MDH1 MDH2 ME1 ME2 MEAF6 MEGF10 MEGF11 MEGF8 MELK MEST METTL8 MFAP2 MFAP3L MFGE8 MFN2 MGAM MGAT3 MGAT5 MGLL MGST3 MICAL2 MICOS10-NBL1 MIGA2 MIMS2 MINDY3 MINK1 MINPP1 MIPEP MIS18A MKI67 MKRN3 MLC1 MLLT11 MLLT6 MMAB MMD MMD2 MMP15 MMP17 MORN2 MPDZ MPP2 MPP3 MPPED1 MRAS MRO MRPL18 MRPL48 MRPL49 MRPS25 MRPS33 MSLN MSMO1 MSRB1 MSTO1 MTFP1 MTHFD1 MTMR10 MTMR12 MTMR7 MTURN MVD MVK MXD3 MXRA7 MYBL2 MYH10 MYH8 MYL12A MYL12B MYL6 MYL9 MYLIP MYLK MYO18A MYO18B MYO5B MZF1 NAA10 NACC2 NBL1 NCALD NCAN NCAPD2 NCBP2 NCBP2L NCDN NCS1 NDFIP1 NDP NDRG2 NDRG3 NDRG4 NDST1 NDUFS1 NDUFV2 NEB NECAB2 NECAB3 NECTIN1 NEDD4L NEDD9 NEFH NEFL NEK6 NEK8 NELFCD NELL2 NEU2 NEUROD2 NEUROD6 NGEF NID1 NIPSNAP2 NKIRAS1 NKX2-2 NLGN3 NLK NLN NME1 NMNAT2 NOS1 NOTCH3 NPAS2 NPAS4 NPL NPNT NPPC NPTN NPTX1 NPTX2 NPTXR NPY1R NPY2R NQO2 NR2E1 NR4A1 NR4A3 NRARP NRBP2 NRCAM NREP NRGN NRN1 NRSN1 NSDHL NSF NSG1 NSG2 NSMF NT5DC2 NT5DC3 NTN1 NTN4 NTRK2 NTSR1 NTSR2 NUAK1 NUDT10 NUDT11 NUF2 NUMB NUP133 NWD1 NXPH1 OAF OCA2 OCIAD2 OGDH OGDHL OGFOD1 OLFM1 OLFM2 OLFML1 OLIG1 OMA1 OPLAH OSBPL10 OSBPL1A OXCT1 OXTR P4HA3 PACSIN1 PADI2 PAFAH1B2 PAG1 PAK6 PALLD PALMD PAM PANX2 PAQR4 PAQR7 PAQR8 PARM1 PARP3 PARVA PBK PBXIP1 PCDH10 PCDH20 PCDH8 PCDHA10 PCDHA13 PCDHA2 PCDHA5 PCDHA6 PCDHA7 PCDHA8 PCDHAC2 PCDHB11 PCDHB12 PCDHB14 PCDHB15 PCDHB16 PCDHB2 PCDHB4 PCDHB5 PCDHGA11 PCDHGA12 PCDHGA5 PCDHGA6 PCDHGA7 PCDHGB2 PCDHGC3 PCDHGC4 PCDHGC5 PCLAF PCNX4 PCP4 PCP4L1 PCSK1 PCSK2 PCYOX1L PCYT1B PCYT2 PDE10A PDE1B PDE4A PDE4B PDE9A PDGFA PDGFB PDGFC PDGFRA PDGFRL PDHA1 PDK3 PDLIM2 PDP2 PDPK1 PDZD2 PDZRN3 PDZRN4 PELI3 PENK PET100 PEX19 PEX5 PFDN1 PFKM PFKP PFN2 PGAM1 PGAM4 PGBD5 PGF PHACTR1 PHACTR3 PHF21B PHKA1 PHLDA1 PHLDB1 PHTF1 PHYH PHYHIP PHYHIPL PI4KA PID1 PIF1 PIK3R3 PIK3R6 PIMREG PIP4K2A PIP4K2C PIP5K1C PIPOX PITPNA PITPNC1 PITPNM3 PKIG PKM PKNOX2 PKP4 PLA2G5 PLA2G7 PLCE1 PLCH2 PLD5 PLEKHA2 PLEKHA7 PLEKHB1 PLEKHB2 PLEKHD1 PLEKHG1 PLEKHG2 PLEKHG5 PLEKHO1 PLK1 PLOD2 PLP1 PLPP3 PLPP4 PLPP6 PLPPR1 PLPPR2 PLS1 PLXNA2 PLXNB1 PMP22 PMVK PNKD PNOC PNP POC1A POLR2B POU3F4 POU6F1 PPA2 PPFIA4 PPM1L PPME1 PPP1R2 PPP1R2B PPP1R3C PPP2CA PPP2R1A PPP2R2A PPP2R2B PPP2R2C PPP5C PPP6R1 PPP6R2 PPT1 PRAF2 PRC1 PRDX1 PRDX2 PREPL PREX1 PRICKLE2 PRKACA PRKAG2 PRKAR1A PRKAR2A PRKAR2B PRKCA PRKCB PRKCE PRMT8 PROKR2 PROM1 PROS1 PRR7 PRRT1 PRSS23 PSD PSMA2 PSMA4 PSMD1 PSMD13 PSMD3 PSMD5 PSME1 PSPC1 PTER PTGES3L PTGFRN PTGR1 PTK2B PTN PTP4A3 PTPN5 PTPN9 PTPRA PTPRE PTPRF PTPRJ PTPRN2 PTPRO PTPRS PUF60 PXDC1 PXDN PXMP2 PXMP4 PXYLP1 PYGB RAB11FIP4 RAB13 RAB15 RAB1B RAB29 RAB31 RAB3B RAB40A RAB40AL RAB40B RAB6A RAB7A RAB7B RAC3 RACGAP1 RAD23A RAD54L RALGDS RALYL RAMP3 RANGAP1 RAP1GAP RAPGEF3 RAPGEF4 RAPGEF5 RAPGEFL1 RARA RARRES2 RASA3 RASGEF1C RASGRP1 RASL10B RASL11A RASSF2 RASSF3 RASSF4 RAVER2 RBM12 RBM14 RBM14-RBM4 RBMX RCAN2 RDH11 REEP1 REM2 RERG RETREG3 RFLNB RFTN2 RFX4 RGCC RGL1 RGMB RGS14 RGS16 RGS2 RGS20 RGS4 RGS8 RHBDD2 RHBDF1 RHBDL1 RHOB RHOBTB2 RHPN1 RIMBP2 RIMKLA RIMKLB RIMS4 RIN2 RIPOR2 RNASEH2C RNASEL RNF112 RNF128 RNF130 RNF145 RNF150 RNF157 RNFT2 ROGDI RPAP3 RPH3A RPRD1A RPRM RPRML RRAGB RRM1 RRM2 RSU1 RTF1 RTKN2 RTN3 RTN4RL1 RTP4 RXRG RYR3 S100A13 S100A16 S1PR1 S1PR3 SAT2 SBK1 SC5D SCAMP1 SCAMP5 SCARA3 SCARB1 SCD SCG2 SCG3 SCML4 SCN1B SCN2B SCN5A SCRG1 SCRN1 SCUBE1 SDC3 SDC4 SDHA SDHC SDHD SEC14L2 SEC61A2 SELENOO SELENOP SEMA4A SEMA4D SEMA5B SEMA7A SEPHS1 SERPING1 SESN1 SETD7 SEZ6 SFPQ SFRP1 SFXN3 SFXN5 SGTA SH2D5 SH3BP4 SH3GLB2 SH3KBP1 SH3PXD2B SH3RF1 SH3RF3 SHANK2 SHANK3 SHC3 SHISA2 SHISA3 SHROOM2 SIDT1 SIGMAR1 SIPA1 SIPA1L1 SLC13A3 SLC16A12 SLC16A2 SLC16A9 SLC17A6 SLC17A7 SLC1A1 SLC1A3 SLC23A3 SLC25A1 SLC25A11 SLC25A12 SLC25A17 SLC25A18 SLC25A22 SLC25A23 SLC25A3 SLC25A4 SLC25A5 SLC2A13 SLC30A9 SLC32A1 SLC35F3 SLC36A1 SLC37A2 SLC38A3 SLC39A10 SLC39A12 SLC44A1 SLC4A3 SLC4A4 SLC68A1 SLC6A1 SLC6A11 SLC6A6 SLC7A2 SLC8A1 SLC8A2 SLCO1A2 SLCO1C1 SLCO3A1 SLCO5A1 SLITRK1 SLITRK3 SLITRK5 SMAP2 SMARCA4 SMARCC2 SMARCD1 SMIM17 SMIM18 SMIM7 SMOC1 SMPD1 SMYD2 SNAP25 SNAP91 SNCA SNCB SNN SNRPD3 SNRPN SNTB1 SNX25 SNX3 SNX7 SOCS5 SOD2 SORCS1 SORCS3 SORL1 SORT1 SOWAHA SOX3 SOX5 SPAAR SPARCL1 SPATA2L SPATA33 SPC24 SPECC1 SPEG SPG7 SPHKAP SPON1 SPPL2B SPRED2 SPRED3 SPRN SPRY1 SPSB4 SPTAN1 SPTB SPTBN1 SPTBN2 SQLE SRD5A1 SREBF1 SREBF2 SRL SRRT SRSF2 SSPN SSTR3 SSX2IP ST3GAL5 ST6GALNAC5 ST6GALNAC6 STAB1 STAC2 STARD4 STARD8 STAT1 STEAP3 STMN1 STMN2 STMN3 STMN4 STOM STON2 STRADA STRIP1 STRIP2 STRN4 STUM STX1A STX1B STX4 STXBP1 SUGP2 SULF1 SULF2 SULT1A1 SULT1A2 SULT1A3 SULT1A4 SULT4A1 SUSD2 SV2A SV2B SV2C SYN2 SYNC SYNDIG1 SYNGAP1 SYNGR1 SYNGR3 SYNJ2 SYNPO2 SYNPR SYT1 SYT11 SYT13 SYT17 SYT6 SYT7 TADA1 TAF9B TAGLN TAGLN3 TAOK2 TAPBP TBC1D14 TBC1D16 TBC1D30 TBC1D8 TBC1D9B TCAF1 TCAF2 TCEA3 TCEAL5 TCN2 TCTA TGFA TGFB1I1 TH THRB THRSP TIAM1 TIMM17A TIMM8B TIMP2 TIMP3 TIMP4 TIPE3 TJP2 TLCD1 TLN2 TM6SF1 TM7SF2 TMC7 TMCO5A TMEFF2 TMEM100 TMEM102 TMEM106A TMEM132A TMEM14A TMEM14B TMEM14C TMEM150C TMEM151A TMEM151B TMEM158 TMEM164 TMEM178A TMEM200A TMEM204 TMEM229A TMEM229B TMEM25 TMEM35A TMEM44 TMEM64 TMEM80 TMOD1 TMSB10 TMSB4X TMSB4Y TNFRSF21 TNN TNS1 TOMM20 TOP2A TP53INP2 TPD52L1 TPGS2 TPI1 TPM1 TPM3 TPM4 TPPP TPPP3 TRAPPC1 TRHDE TRIB1 TRIB2 TRIL TRIM21 TRIM25 TRIM5 TRIM9 TRMT2B TRPC6 TRPM2 TSPAN11 TSPAN14 TSPAN17 TSPAN3 TSPAN7 TST TTC21A TTC9B TTYH1 TTYH3 TUBA1A TUBA1B TUBA1C TUBA4A TUBB TUBB2A TUBB2B TUBB3 TUBB4A TUBB4B TYRO3 UACA UBA7 UBASH3B UBE2D1 UBE2L6 UBE2N UBTD2 UCMA UCP2 UHMK1 UHRF1 UNC13A UNC5A UQCRFS1 UQCRH UQCRHL USP13 USP18 USP35 USP43 USP46 USP5 UST VAMP1 VASH1 VAV2 VCL VDAC1 VDAC2 VEZT VGF VIP VIPAS39 VIPR1 VIT VPS29 VPS36 VPS37B VSIR VSNL1 VSTM2L VSTM4 VWA1 VWA3B VWC2 WDR1 WDR13 WDR35 WDR41 WDR47 WDR6 WDR82 WDSUB1 WIPF3 WNT7B WNT9B WSB2 WWC1 XXYLT1 XYLT2 YPEL2 YWHAB YWHAE YWHAG YWHAH YWHAQ YWHAZ ZCCHC17 ZCCHC18 ZCCHC24 ZFR2 ZFYVE28 ZHX3 ZMAT4 ZMYND8 ZNF207 ZNF219 ZNF706 ZSWIM4 ZWINT

Column: mmc3.xlsx-Mus_Astrocytes-Unnamed_1
Genes (1466): AASDHPPT ABCA4 ABCB7 ABCC1 ABCC10 ABCC4 ABCE1 ABCF3 ABHD17C ABRAXAS1 ABRAXAS2 ACBD3 ACOT2 ACSL4 ACTR2 ACTR3 ADAT1 ADM2 ADPGK AFG3L2 AGAP1 AGAP5 AGAP9 AGPAT2 AGPS AHCTF1 AHCY AIMP1 AIMP2 AK6 AKR1B10 AKR1B15 ALDH1L2 ALDH3A2 ALDOA ALG11 ALG12 ALG13 ALG2 ALG3 ALG8 ALKBH2 ALKBH3 ALKBH6 ALS2CL AMPD2 AMPD3 ANAPC1 ANAPC16 ANGPTL6 ANK1 ANKRD27 ANKZF1 ANP32B AP3B1 AP5M1 APBA1 APBA3 API5 APMAP APPBP2 APPL1 APTX ARCN1 ARF1 ARFGAP1 ARFGAP3 ARFGEF1 ARFGEF3 ARFIP1 ARFIP2 ARHGDIA ARHGEF11 ARL1 ARL6IP6 ARL8B ARMC1 ARMC8 ARMCX2 ARPC5L ASB5 ASCC2 ASF1A ATAD1 ATE1 ATF2 ATF4 ATF6 ATG13 ATIC ATMIN ATP11B ATP2A2 ATP6V1G1 AZIN1 BAG3 BAG5 BANF1 BCAT1 BCCIP BECN1 BEND6 BET1 BET1L BFAR BICRAL BLOC1S6 BLZF1 BNIP2 BOLA2 BOLA2B BRD3OS BRIX1 BROX BRWD1 BTAF1 BTG3 BUB3 BUD31 BYSL BZW1 BZW2 C14orf119 C17orf58 C1QBP C1orf174 C2CD2 C5orf22 C7orf25 CAB39 CABP1 CACTIN CAD CAGE1 CALCA CALCB CALCRL CALR CALU CANX CBX4 CCDC117 CCDC127 CCDC134 CCDC137 CCDC149 CCDC186 CCDC6 CCDC71L CCDC77 CCSER1 CCT2 CCT3 CCT5 CCT6A CCT7 CD276 CD2BP2 CD46 CDC40 CDC42BPA CDC42SE2 CDCA7 CDH6 CDK11A CDK11B CDK13 CDK2 CDK5RAP3 CDK7 CDR2 CDSN CENPN CEP120 CEP192 CEP57 CEP76 CEP85 CEPT1 CERS2 CFL2 CFLAR CGGBP1 CHCHD4 CHEK1 CHML CHORDC1 CHUK CHURC1-FNTB CIAPIN1 CISD2 CKAP4 CKS1B CLCN3 CLDN12 CLINT1 CLOCK CLPP CLPTM1L CLTC CMTM3 CNBP CNOT7 CNOT9 CNRIP1 CNST CNTNAP3 CNTNAP3B CNTNAP3C COG3 COP1 COPA COPB1 COPB2 COPE COPG1 COPZ1 COX6A2 CPEB1 CPOX CPTP CR1 CR1L CRCP CREB3L2 CRELD2 CRHBP CRK CRLS1 CRY1 CSE1L CSGALNACT2 CSNK1G3 CTAGE1 CTAGE6 CTAGE8 CTH CUL1 CUL2 CUL4A CUL5 CWC27 CWF19L1 CXADR CYB5R1 CYB5R2 CYCS CYP20A1 DACH2 DAPP1 DBF4 DCAF10 DCUN1D1 DCUN1D3 DCUN1D4 DCUN1D5 DDA1 DDIT3 DDOST DDR2 DDX10 DDX17 DDX18 DDX21 DDX27 DDX28 DDX3X DDX42 DDX49 DDX50 DDX51 DDX56 DENND2D DENND4A DENR DERL1 DERL2 DERL3 DESI1 DGAT2 DHDDS DHPS DHRS11 DHX36 DHX40 DIABLO DIP2C DIS3 DISP1 DKC1 DLD DLG1 DLG2 DNAJA3 DNAJB11 DNAJB9 DNAJC2 DNAJC21 DNAJC25 DNAJC25-GNG10 DNAJC3 DNM1L DOK5 DPF2 DPH6 DPP3 DPYSL3 DR1 DUS1L DUS2 DUS4L DUSP23 DXO DYRK1A EBAG9 EBNA1BP2 ECD EDEM1 EDEM3 EEF1B2 EEF1E1 EEF2 EFCAB5 EHBP1L1 EIF1AD EIF1AX EIF2A EIF2AK3 EIF2B1 EIF2B3 EIF2S1 EIF3A EIF3B EIF3C EIF3CL EIF3G EIF3I EIF3J EIF3M EIF4A1 EIF4B EIF4E EIF4EBP1 EIF4ENIF1 EIF4G1 EIF4G2 EIF4H EIF5 EIF5A EIF5AL1 EIF6 ELOVL3 ELP2 ELP3 ELP5 EMC3 EMC4 EMC6 EMILIN1 EML6 EMP2 EMSY EMX2 ENGASE ENPP3 ENTPD7 ENY2 EPS15 EPS8 ERCC6L ERCC8 ERH ERI1 ERLIN1 ERN1 ERP44 ESD ESF1 ESYT1 ESYT2 ETF1 EXOSC1 EXOSC2 EXOSC4 EXOSC7 FADS3 FAF1 FAIM FAM135A FAM13C FAM171B FAM174B FAM219B FAM53A FAM76B FAR1 FARSB FASN FASTKD1 FAU FBXL12 FBXL7 FBXO42 FBXW11 FEM1C FIBIN FICD FKBP11 FKBP2 FNDC3B FNDC4 FNTB FOXK2 FOXP1 FOXRED2 FPGS FRG2 FRG2B FRG2C FTSJ1 FTSJ3 FXR2 FYN FYRD1 GADD45GIP1 GAK GAN GAS2 GATAD2A GCC1 GCLM GDAP2 GEMIN2 GEMIN6 GFPT1 GGPS1 GHITM GID4 GIGYF2 GLE1 GMDS GMPPA GMPPB GMPS GNAT2 GNG5 GOLGA3 GOLGA4 GOLGA5 GOLGA7 GOLGB1 GOLPH3L GOLT1B GOPC GORASP2 GOSR2 GOT1 GPAT3 GPAT4 GPATCH3 GPT2 GRB10 GRK6 GRPEL1 GSG1L GSK3A GSK3B GSPT1 GSTCD GSTO1 GTF2A1 GTF2F2 GTF3C4 GTPBP10 GTPBP2 GYS1 HAPLN4 HARBI1 HAUS2 HAX1 HBS1L HCFC1 HCFC2 HCN4 HDAC4 HDAC8 HDGFL3 HDLBP HEATR1 HEATR3 HERPUD1 HGH1 HHIP HHIPL1 HID1 HIF1AN HINFP HINT1 HJURP HK2 HLA-B HLA-C HLA-E HLA-F HLA-G HM13 HNRNPAB HNRNPF HNRNPK HNRNPUL2 HOOK3 HS3ST3B1 HSD17B1 HSP90AA1 HSP90B1 HSPA13 HSPA14 HSPA5 HSPA9 HSPD1 HTRA2 HYOU1 IBTK ICA1 ICE1 IER3 IFNAR1 IFRD2 IK IL23A IMMT IMP3 IMP4 IMPDH1 IMPDH2 ING1 ING2 ING5 INPP4B INPP5B INSR INTS3 INTS4 INVS IPMK IPO5 IPO7 IRAK1 ISG20L2 ISY1 ISY1-RAB43 ITCH IVNS1ABP JADE1 JADE3 JAGN1 JMY JOSD1 JPT2 JRKL KAT7 KATNAL1 KCNQ4 KCNQ5 KCTD15 KCTD20 KCTD6 KCTD7 KCTD9 KDELR2 KDELR3 KDM4A KDM6A KDSR KHSRP KIAA0319L KIAA0513 KIF21B KIF7 KLF11 KLF9 KLHDC1 KLHDC2 KMT5A KPNA1 KPNB1 KRCC1 KRI1 KRIT1 KRR1 KRTCAP2 LACTB2 LAMA1 LANCL1 LARP1 LARP1B LARP4 LCK LEO1 LEPROTL1 LHFPL2 LIMS1 LINS1 LLPH LMAN1 LMAN2 LONP1 LONRF1 LONRF3 LPIN3 LRIF1 LRPPRC LRRC59 LRRC8D LSM11 LSM14A LTV1 LUC7L LUC7L2 LYAR LYSMD3 LYST LZTS1 MAD1L1 MAFG MAGOH MAGT1 MAN1B1 MANEA MANF MAP1B MAP3K3 MAP3K5 MAP3K6 MAP3K7 MAP4 MAP6D1 MAPDA MAPK8 MAX MBD2 MBNL2 MBTD1 MBTPS2 MCFD2 MCM8 MCPH1 MCRIP1 MCRIP2 MDFIC MEA1 MECR MED1 MED20 MED21 MED23 MEI4 METAP2 METTL2A METTL2B METTL3 METTL9 MFAP1 MGAT2 MIA2 MIA3 MIB1 MIB2 MIEF1 MIMS1 MINDY1 MIS12 MKNK1 MLH1 MLIP MLLT11 MMADHC MMP19 MNT MOB1A MOGS MON2 MORC2 MORC4 MOSPD1 MPHOSPH6 MRE11 MROH1 MRPL21 MRPL24 MRPL32 MRPL47 MRPL50 MRPS12 MRPS17 MRPS18B MRPS26 MRPS27 MRRF MRTO4 MSANTD3 MSL2 MSMO1 MTA2 MTBP MTDH MTFR1 MTG1 MTHFD2 MTIF2 MTM1 MTMR14 MTMR2 MTMR4 MTRR MVD MYBBP1A MYDGF MYH15 MYOF MZT1 NAA50 NABP1 NAE1 NANS NAP1L1 NAPA NAPB NARS2 NASP NBAS NBR1 NCBP1 NCDN NCKAP1 NCOA3 NDC1 NDE1 NDEL1 NECAP1 NFATC2IP NFE2L1 NFXL1 NGDN NHLRC3 NHP2 NIF3L1 NIFK NIP7 NKTR NLRP3 NME1 NME1-NME2 NME2 NME6 NNMT NOAZFP NOL10 NOL6 NOL8 NOLC1 NOMO1 NOMO2 NOMO3 NOP14 NOP16 NPM1 NPM3 NR2C1 NRBP1 NRF1 NRIP2 NSD2 NSUN2 NTMT1 NTNG2 NUCB2 NUCLEOLIN NUDCD1 NUP107 NUP155 NUP160 NUP188 NUP88 NUS1 NXPE4 NXT1 OFD1 OGFOD1 OPA1 OPA3 ORC2 ORC5 ORMDL2 OSBP OSBPL2 OSBPL9 OSGIN2 OSTC OSTN OTUD6B OXNAD1 P3H1 P4HB PA2G4 PABPC1 PABPC3 PABPC4 PACSIN2 PAIP2B PAK1IP1 PAK3 PAQR3 PARD3 PARL PARP2 PARP4 PAXBP1 PAXIP1 PBDC1 PCBP3 PCF11 PCGF6 PCK2 PCNP PDCL PDE3B PDE4DIP PDHB PDHX PDIA3 PDIA4 PDIA5 PDIA6 PDXK PDZD7 PDZD8 PECR PES1 PEX14 PEX2 PFDN6 PGM3 PHB2 PHF10 PHF6 PHF8 PHGDH PI4K2A PICALM PIGA PIGM PIGN PIN1 PITPNB PITRM1 PJA2 PKMYT1 PKN2 PLA2G12A PLA2G2E PLAA PLAGL1 PLEKHA1 PLPP5 PMM2 PNN PNO1 POGK POLD2 POLE4 POLR1A POLR1B POLR2C POLR2H POLR3B POLR3D POLR3E POLR3F POMGNT1 PPA1 PPAN PPAN-P2RY11 PPHLN1 PPIB PPID PPIF PPIL4 PPIP5K2 PPM1A PPP1R8 PPP2R3A PPP2R3C PPP3CC PPP4R3B PPP6C PQBP1 PRDM15 PREB PREP PRKACB PRMT1 PRMT5 PRMT7 PRP4K PRPF3 PRPF40A PRPS1 PRPSAP2 PRRC1 PSAT1 PSEN1 PSMA1 PSMC5 PSMD14 PSME3 PSME4 PSMG2 PSMG3 PSPH PTBP1 PTCD3 PTK2 PTP4A2 PTPRU PTRH1 PTRH2 PTX3 PUM3 PUS7 PWP1 PWP2 PWWP2A PYCR1 PYCR2 QPCTL QRICH1 QSER1 QTRT2 R3HDM2 RAB18 RAB28 RAB2A RAB5A RAB8B RABGEF1 RABL6 RACK1 RAD17 RAI1 RAN RANBP2 RAP2C RARS2 RASAL1 RASSF1 RB1CC1 RBBP5 RBBP7 RBM10 RBM15B RBM17 RBM28 RBM3 RBM48 RBSN RCC1 RCC2 RCL1 RECQL4 REEP6 REXO5 RFT1 RGP1 RGPD1 RGPD2 RGPD3 RGPD4 RGPD5 RGPD6 RGPD8 RGS19 RHBDD1 RHEB RHOQ RHOT1 RIC8A RIF1 RINT1 RIOK1 RIPK1 RLIM RNF103 RNF11 RNF181 RNF185 RNF26 RNF4 RNF6 RNFT1 RNMT RPL10 RPL10A RPL12 RPL13 RPL13A RPL15 RPL18 RPL18A RPL3 RPL34 RPL36A RPL36AL RPL4 RPL5 RPL6 RPL7A RPL7L1 RPLP0 RPN1 RPP14 RPS15A RPS18 RPS2 RPS27A RPS3A RPS6 RPS6KA2 RPS6KA3 RPS7 RPS8 RRAGA RRM2B RRP1B RRP9 RRS1 RSL1D1 RSPRY1 RTCB RUBCN RUMY1 RUMY2 RUMY3 RUMY4 RUNDC3B RUVBL2 RWDD1 RWDD4 RXRB SALL3 SAP130 SAR1A SARNP SASH1 SBF1 SCFD1 SCFD2 SCLY SCNM1 SCO1 SCYL1 SDAD1 SDF2L1 SEC11A SEC11C SEC16A SEC22B SEC23A SEC23B SEC24C SEC24D SEC31A SEC61A1 SEC61B SEC63 SEH1L SEL1L SELENOI SELENOK SELENOS SEMA5A SENP3 SENP5 SENP6 SEPSECS SERBP1 SERINC3 SERP1 SERPINH1 SESN2 SET SETD1A SETSIP SETX SF3A3 SF3B1 SFN SFR1 SFXN1 SGTB SH3PXD2A SH3TC2 SHC1 SHQ1 SIAH1 SIAH2 SLAIN2 SLC10A3 SLC11A2 SLC19A1 SLC1A5 SLC20A1 SLC22A5 SLC24A3 SLC25A29 SLC25A30 SLC25A38 SLC25A40 SLC25A51 SLC25A52 SLC26A11 SLC26A2 SLC2A6 SLC30A5 SLC30A7 SLC33A1 SLC35B1 SLC35E1 SLC35F6 SLC35H1 SLC38A2 SLC38A7 SLC38A9 SLC39A14 SLC39A6 SLC39A7 SLC39A9 SLC3A2 SLC6A9 SLC7A1 SLC7A5 SLC7A6 SLC9A9 SLK SMAP1 SMARCAD1 SMC3 SMC5 SMG5 SMG8 SMIM13 SMYD2 SMYD5 SND1 SNRNP27 SNRPA SNRPD3 SNU13 SNX5 SOS2 SPCS2 SPCS3 SPDYA SPRYD7 SPTLC1 SPTY2D1 SRBD1 SRM SRP19 SRP54 SRP68 SRP72 SRP9 SRPRB SRSF2 SRSF3 SRSF5 SRXN1 SS18L2 SSB SSBP1 SSH2 SSR1 SSR2 SSR3 SSR4 SSRP1 ST7 STAM STAMBPL1 STARD3NL STAU2 STC2 STEAP1 STEAP1B STIP1 STRAP STT3A STT3B STX18 STX3 STX5 STX8 STYX SUCO SUPT5H SURF4 SURF6 SUZ12 SWT1 SYNCRIP SYT4 SYVN1 TADA2B TAF1 TAF1L TAF2 TAF4B TAF5 TAPT1 TASP1 TAX1BP1 TBC1D15 TBC1D23 TBC1D31 TBCB TBCCD1 TBPL1 TCEA1 TCP1 TDRKH TEPSIN TES TEX264 TFB1M TFB2M TFE3 TFG TGFBR1 TGIF1 TGOLN2 THAP4 THG1L THUMPD3 TIA1 TICAM1 TIGD2 TIMCC TIMM50 TIMM8A TIMMDC1 TINF2 TIPRL TLCD2 TLE1 TMCC1 TMED2 TMED3 TMED5 TMED7 TMED7-TICAM2 TMED9 TMEM11 TMEM126A TMEM154 TMEM161A TMEM167A TMEM168 TMEM209 TMEM214 TMEM248 TMEM258 TMEM263 TMEM267 TMEM268 TMEM39A TMEM41B TMEM45A TMEM50B TMEM68 TMEM69 TMEM74 TMEM97 TMF1 TMTC2 TNFAIP1 TNKS TNPO1 TNPO2 TNRC6C TOE1 TOGARAM1 TOMM20 TOMM40 TOMM70 TP53RK TPR TRABD TRAM1 TRAPPC6B TRIB3 TRIM23 TRIM27 TRIM35 TRIM39 TRIM46 TRMT1 TRMT6 TRNAU1AP TRNT1 TRPC4AP TRUB2 TSEN15 TSFM TSPAN31 TSPYL2 TSR1 TSR2 TSR3 TSSC4 TTC17 TTC27 TTC4 TTC9C TTLL11 TTLL4 TUBB3 TVP23B TVP23C TVP23C-CDRT4 TWNK TXLNA TXN2 TXNDC11 TXNDC17 TXNDC9 TXNL1 TXNRD3 TYSND1 U2AF2 UAP1 UBA2 UBA3 UBA5 UBA6 UBALD2 UBAP1L UBE2D2 UBE2E1 UBE2G1 UBE2G2 UBE2J1 UBE2K UBE2S UBE2W UBE4A UBFD1 UBIAD1 UBP1 UBQLN1 UBQLN2 UBQLN4 UBR2 UBXN4 UBXN8 UFD1 UFL1 UFM1 ULK3 UNC13B UNC50 UNG UPRT UQCRQ URB2 URI1 USO1 USP1 USP11 USP34 USP8 USPL1 UST UTP18 UTP20 VAV3 VCP VKORC1L1 VMA22 VPS37A VPS4B WAPL WDR12 WDR18 WDR3 WDR36 WDR4 WDR45B WDR5 WDR75 WDR77 WFS1 WIPI2 XBP1 XPOT XRCC6 YAE1 YBX1 YBX3 YDJC YES1 YIPF4 YIPF5 YME1L1 YPEL3 YPEL5 YRDC YTHDF3 YWHAB ZBTB11 ZBTB35 ZBTB7B ZBTB8A ZCCHC12 ZCCHC18 ZDHHC6 ZFAND2A ZFAND6 ZFC3H1 ZFP57 ZFPL1 ZFYVE9 ZIC5 ZIK1 ZMYND11 ZMYND19 ZNF106 ZNF117 ZNF124 ZNF142 ZNF146 ZNF148 ZNF175 ZNF180 ZNF202 ZNF25 ZNF274 ZNF322 ZNF397 ZNF429 ZNF436 ZNF490 ZNF518B ZNF585A ZNF585B ZNF629 ZNF691 ZNF708 ZNF716 ZNF790 ZNF800 ZRANB2 ZSCAN22 ZSCAN26 ZYG11B ZZZ3
